Paper: PMC9046764
Source: Rummagene, which extracts columns of genes from supplementary tables. Genes are given as human symbols even where the study used another organism, and not in the table's order.

Column: EVA-15-618-s001.doc-0-Abbreviation
Caption: which further took part in regulating the process of cell cycle (Figure 6, Table **S8**)  Table S8  Click here for additional data file
Genes (25): HNF4A, HSP90AA1, EGFR, RAC1, CTNNB1, PSEN1, CASP8, SMAD4, CDK4, CASP9, CDC42, CHRM1, NOTUM, MAP3K1, SMAD3, WNT11, AKT1, SMAD2, FZD4, DUSP3, MAP4K3, PPARA, MAPK8, BIRC2, ITGB3
